Gene lists read by software from the paper's tables and supplementary files (Rummagene). Names were converted to human gene symbols, whatever the organism studied; row order is not kept.

Genes (1507): ELK1, SF3A2, FRS2, CHMP7, ANGPTL4, TSC2, ARHGEF11, FRAT2, CD40, NUP210, MET, HGSNAT, PIK3CD, PLAUR, S1PR3, MUC7, MLKL, ATG12, DNM1, MAOB, PLAT, UFD1, CARD9, SELPLG, WNT5A, POFUT2, KCNMB4, CDH2, AP2A1, PSMB6, EFNB1, PARS2, PPP2CB, GBA1, SELENOS, PAN2, SEC62, NSF, CANX, ME2, UBE2Z, RPL15, GALNT14, NECTIN4, C5, EIF2AK3, CAMK2B, IL6, RAB5A, GCNT2, STING1, CACNA1B, GEMIN8, SUMF1, TGFBR2, RAB11FIP2, FMN2, MAPK10, NFKBIE, DNASE2, XPOT, ARHGEF4, PIAS4, ITGA10, RPS14, SNAP25, TCF7, CDC26, CHMP3, PSAP, RPP21, PPIE, INHBA, RPL27, B3GNT5, SEMA3F, POGLUT1, MAPK11, HYAL1, MRPL3, MRPL12, ITGA11, CCL26, ATP6V0B, GCNT1, MEF2C, HEXA, SMPD3, F3, RPS12, TNC, ETV7, TJP3, PRKCD, CD47, PRICKLE1, RPL29, LPAR4, AGRN, MARS2, RAB11FIP1, ITPR2, FZD4, IL20RA, GNG4, JAK2, IDUA, CREB5, EPHB6, SCP2, SAE1, LAMA4, SEMA5A, MAPK14, ATP2A2, PRPF31, RPL12, THBD, IL18R1, DAB2, ACTB, PLCB3, HTR1D, PARD6B, TJP1, RPS21, MRPL11, CSNK1A1, FZD9, MCOLN1, FZD8, MRPL19, SLC24A1, PLK1, CHMP2A, CDC16, MPDZ, PSMD11, PML, IQGAP1, AGAP2, AP4B1, B4GALT2, GADD45B, WNT5B, DNAJB12, TCF7L2, HAGHL, CNTN1, UPF1, ACACA, NRP1, MYH9, SNRPD3, YKT6, CD22, PDIA3, KCNQ4, TOB1, KITLG, DNAJC6, GUCY1A2, FZD5, PAK3, UBQLN4, MAPKAPK2, IL11, GCNT3, ENTPD4, ST3GAL3, ITGA1, EHD4, P2RY2, EOGT, EIF3E, FARSA, SDC2, NCOA1, ADRB2, CLTC, AP1B1, SNAP29, SSH1, XIAP, SIPA1, EIF4A3, SMPD1, RPL22, DCTN4, CXCL3, HSPA9, GRIN3B, BMP8B, PIGF, DRD2, RPN2, WNT9A, GLUL, GNG11, ICAM2, BAIAP2, STX8, RHOBTB1, TIAM1, BEST2, ST3GAL6, RPL18A, PATL1, SOCS7, UGGT2, KLHL13, JAM3, HSPA4L, RPP25L, ZYX, GLUD1, AP1S2, MAN1A1, ST6GAL1, FGFR1, TRAF2, AP1S1, DYNC1I1, MRPL18, F8, RPL30, GRK6, NLRP3, CDC23, IL24, MYH15, KARS1, APC2, TRIP12, EPB41L1, SPP1, FGF2, MRPL35, UBE2G2, IL1B, YARS1, LARS1, ARRB2, NAA38, PFN4, KAT2B, NPR2, ST6GALNAC5, HOXD10, MAD2L1, MAG, C1S, MRPL34, PIP5K1A, HSPH1, EIF2B3, RPL3, NARS2, ETS2, ATP2B4, GEMIN5, ATP2B1, DMBT1, NCOA2, L1CAM, S1PR1, STT3B, ITCH, MRPL10, GNG10, ARPC1B, ARSG, NUP43, HTR2C, IKBKG, SLC4A2, CLTCL1, PDE2A, C1GALT1C1, ALDH1B1, EDN1, CKAP4, EIF1AX, MMP2, PDGFC, GRIN2D, LPCAT4, MGAT1, POLR3E, TRAF1, CPT2, SUMO3, SEMA3A, PDCD6IP, HERC3, CDC42, KLHL9, TP53, GAB2, ETS1, TFRC, F12, PDGFB, SGPL1, TNFRSF1A, NEDD4, PARVA, TLR2, CNOT8, CCNB2, NRCAM, COL21A1, SLC16A10, TXNL4A, IRF7, MRPS11, LAMP1, SHANK3, SNRNP27, WNT6, RPS6KA1, UBA52, LEF1, JUNB, SRP19, CASP7, AP1M2, RPS6KA2, JAK3, VASP, CXCL9, DNAJB2, BAMBI, SLC3A2, MED16, IL18, MRPL21, AP2A2, PDHA1, PLCG2, LAMB3, IL2RG, ACTG2, TRPV6, INSR, PTCH1, CHMP4C, SF3B1, BRAF, IFNGR2, KIF5B, FZD6, CHERP, ANK1, PLA2G4C, RAN, CISH, FARSB, ZMAT2, SMAD6, BCL3, PDE3B, CXCL11, PTGER3, IDS, TIMP1, NEU3, TNFRSF12A, DLG4, HLA-DOB, STRAP, CD59, TBK1, SORBS1, NUP62, TAB3, ID2, KCNB1, IKBKE, CALR, FN1, UGCG, COL5A1, ILK, CBLC, ST3GAL2, SLC27A4, TYK2, SH3KBP1, PDGFRB, ACER3, RPS9, NTNG2, RPL10A, LSM2, SF3B4, TMSB4X, MRPL24, STAT5A, FZD2, PRKACB, MRPL16, CASP8, COL11A1, SIN3A, SFRP1, GPR156, RPS27A, CA13, NKD1, GNB4, IRF3, CCL27, RRAS, PIWIL2, EPHA6, POP5, ABLIM2, RPL11, SEMA3E, MED13L, LIMK1, TFPI, ATP6V1H, SEMA5B, DHX58, LSM7, TAS2R5, HERC4, HMMR, ATM, LDHB, RPS6KA3, EXOSC5, CCR7, PSMD13, FOXO1, IL15RA, LAMA2, TP73, F5, ACSBG2, PREB, RAB3A, CERS4, PPP2R5D, USE1, MAPKAPK3, SEMA3G, AP1G1, RAPGEF1, FOXO3, AP2S1, MAOA, HLA-B, SMO, VAV2, NUP88, ABLIM1, HARS2, PAK4, MC1R, FGFR2, CD274, COL4A1, PDCD1LG2, BUD31, ACSL1, MYD88, PIGT, MOGS, EPN3, POLR1E, GGA3, CLDN23, ROBO3, ATP1B3, CD38, UNC5B, RAB5B, EPS15, EIF3C, BAX, IL7, CLNS1A, LYN, CHRM4, RPS10, GNPTAB, NOD1, GABRP, EGLN2, P4HB, CASP1, RBM22, RPS6KB2, CUL7, DIAPH2, VCP, PLTP, INHBE, GALNT5, KCNJ2, HLA-DPB1, BCAP31, RPL14, DET1, MRPL32, ACVR1C, TIMP3, RPL4, LAMP2, SNRPE, RPL13A, CFL1, IFNAR2, NCBP1, ADCY9, HARS1, PLXNB1, B4GALNT1, ACAP3, GALNT13, B4GALT5, ACVR1, MAP2K2, SRGAP3, GRHPR, NRAS, CTSA, CYBA, PPP1R12A, GNS, SLC1A1, COL12A1, AP1S3, FZD10, SEC31A, CSF1R, IL12RB2, ATP6V1E2, THRA, UBE2W, NARS1, CST3, KCNJ12, OXTR, TNFRSF9, LAMC2, TH, SCARB2, PLCG1, NTF3, SAR1A, MRPL2, SRP68, RAP1A, NKD2, CREB3L2, ST6GALNAC4, ACACB, GALNT4, AARS1, MTREX, VPS37C, IL6ST, CLCF1, KIF5C, ATP6V1E1, VPS36, GALNT12, ALOX12, RPL17, ELOB, MDH2, VPS25, ID4, RELB, FOLR1, EEF1A1, WFS1, CLDN15, ITGAE, FAU, ITGB2, B3GALNT1, STT3A, VCAN, BCL10, MAP2K6, NLRP1, MSN, UBE2D2, CYP2J2, MRPS21, ORAI2, PPP2R3A, ARHGEF7, STAT5B, LAMC1, WWP1, PLXNB2, TXK, CD68, RPL8, CHRM3, NPC1, BTG3, CXCL2, GNB5, AQP1, INPPL1, MGAT4B, MRPS2, LAPTM5, WASF3, EXOSC4, IFNAR1, KIT, SNAP23, LPAR3, RAB22A, EPHA3, SEC31B, RAP1B, MARCKSL1, BAK1, PRPF8, CYLD, WARS2, POLR3D, HLA-DPA1, PXN, ADRA2C, LPAR6, ASIC1, LAMP3, PLCD1, GUSB, PPP3CB, ASAP2, F2RL1, IQSEC2, SKP1, SNAI2, ESR1, FLNA, UBXN6, SLIT2, PGAP1, IL6R, IRAK4, CCND3, RPL5, SRSF7, CXCL10, STXBP1, YARS2, SRSF2, VDR, THOC2, TOB2, SPRED3, AMPH, NRXN2, UGGT1, FGFR3, DPM2, RARS1, STX1B, ANAPC2, PLOD3, UBA2, PLA2G4E, CDC27, POLR2F, PABPC5, HDAC3, ALOX15B, ARHGEF6, ABLIM3, PIP4K2A, TLR3, MBTPS1, THOC3, SF3B5, KCNK5, ALDH7A1, MRPS6, ATG5, TLN2, RAB11FIP5, LPAR1, XAB2, PTK2, PARVB, CALB1, LUM, NUDT16, VDAC3, ACTN4, SMAD5, POLR2L, VEGFA, ACAP1, THBS3, C1R, CA12, HLA-C, GAD1, TNFRSF8, SEC61G, RASSF5, IRAK1, CERS5, RPL37, FBXW11, LIMK2, STX10, EHD3, MYH3, MEF2A, FGF5, COL4A4, RAMP2, AKT3, GANAB, CPT1C, PLAU, TNFRSF10A, RFNG, SGSH, RBL1, TEC, POLR1C, MAN2A1, GATB, EIF2B5, GALNT6, CLTB, OS9, RAB11FIP4, MID1, CXCL8, SNRPD1, ARSA, OSMR, LSM4, EPHB3, PPP1R1B, CDH4, ASAP1, VANGL1, B3GALT1, CNOT6L, LAMA1, JAK1, ANGPT4, MED12, NPFFR2, PTAFR, RIPK1, HSPA5, STAM2, SPIRE1, ARFGAP2, TANK, PLPP1, AAAS, MYLK, ARAF, PDCD4, ALDH9A1, RELA, RPL35A, CXCL12, SLC27A6, CA8, NLK, TUBB3, RHOA, DPM3, CAV1, GRIK2, TRAF6, GALNT7, ERLEC1, RAC3, FLNB, TCF7L1, SEMA7A, MYLK4, FES, DKK1, THOC5, SPN, MYL6, TRADD, PAFAH1B1, SPRY4, DVL2, GLG1, PLD2, EPHB2, PPARA, PPP2CA, B3GLCT, HRH1, TLR4, RPS25, TRAK2, MRPS15, IL17RA, DUSP1, RPL32, EPN1, CREB3L1, PSAPL1, PTPRM, TRPM8, STAT2, TOLLIP, PRPF38A, GNAO1, NECTIN2, LDHC, EIF4B, PPP1R15A, HNRNPU, MAP3K2, TNXB, NECTIN3, PRPF3, TBXA2R, CRKL, XPO5, PRKCE, POP7, PIN1, RSL24D1, CA5B, ATP6V1B1, MAP2K1, IL13RA2, HBEGF, RNF185, NLGN2, DNAJB11, GRK3, TBL1X, HLA-A, ZCCHC7, HEXB, EXOSC8, OGT, EIF3F, SMAP2, PSD4, ERCC8, RPS24, INHBB, RPS2, SKIC3, GPC1, RPL6, WNT3A, FARS2, ICAM1, MAPK3, IL1R1, MRPL36, SEMA4F, TNFSF9, P2RY1, NUP98, RPS3, TNFRSF14, YWHAE, RPS6KB1, STAM, SIL1, EGLN1, ERBIN, SEMA6B, FGF13, IMMP2L, RPP40, SELL, B3GNT4, EHHADH, GEMIN7, CAPN2, IL13RA1, PPT2, GLA, SNU13, SLC12A5, RBMX, BIRC2, MRPL13, RPL19, COL1A2, CLN5, IGF2, RABEP1, PCBP1, SELENOI, ABI2, GM2A, RYR1, RET, SMPD2, CCL2, TUBB, NAGPA, EIF4G3, RAE1, SH3GL1, HMOX1, GXYLT1, BMPR1B, PDIA4, ACSS2, SRGAP2, CXCL1, RPL9, TGFB2, CXCR1, SLC27A5, DBI, RAC2, IQSEC1, GNAS, PLXNB3, ITGAV, FADS2, ISG15, BMP2, CA9, CTNS, SGPP2, ST6GALNAC6, RPSA2, XBP1, PLEKHO2, TCIRG1, WASF1, MASP1, CTSC, NECTIN1, FMR1, STIM1, MRPS18C, EDEM1, DOLK, ITGB1, CD63, MRPS7, SLC1A5, CHMP4B, XPO1, HAP1, TUBA3C, GNA12, MAGI2, ALOX5, MRPL14, CNTNAP1, CERS6, LAPTM4B, B4GALT1, E2F5, OTUD5, SEMA6C, POLR3G, KL, PLCB1, ITGA7, FGFR4, BIRC3, IL20RB, GPLD1, NCF2, ARPC3, PFKFB3, LDLRAP1, NAGA, WNT3, NFATC2, NOD2, PIGV, MAVS, ACAT2, CLTA, KCNQ5, AKR1B1, RPS23, RPL37A, MRPS10, MYC, MAGI3, MAPK7, STX2, RPS13, BTG1, LAMA3, SGMS2, EIF3J, PLXNA3, WNT2B, RPL7, CUL2, RAD23A, SMAD1, DAAM2, CTNNB1, IL7R, PYCARD, TGFB1, DYNC2H1, PLCB4, DLG1, RPL31, SCD, SH2B3, PPP1R12C, CARD6, UPF3B, ADRA1B, PTGS1, BTG2, SENP2, ATP6V0E2, MRPL22, MRPL15, CCND2, THOC6, ATP6V0C, THBS2, PDGFA, PPT1, AP3M1, WNT7B, SMAD7, FZD1, DIAPH3, ANAPC11, WNT16, MRAS, DPAGT1, VANGL2, CD44, SMURF1, CADM3, RPS15, SDC3, ROCK2, EPRS1, MGAT5B, PPP2R5B, PLCD3, SLIT3, AXIN2, MAP2K7, RGS2, PORCN, MRPS18A, CCNB1, CDC40, QRSL1, EEF1A2, ALG11, POLR2H, THY1, RPS6, NPLOC4, TICAM1, NCKAP1, FYN, CPLX1, ATP1A1, ITGA2B, OLR1, CLCA2, OR52N2, PLPP2, DNAJB1, OCLN, PLXNC1, RPL23, CASK, RPS4Y1, EXOSC2, POMP, TRPV4, CBL, AP3S2, RRBP1, HSPB1, CTSW, ACSL4, DIS3L, PROC, PLA2G4A, GPC4, WNT10B, MAP2K5, LPCAT1, IRAK3, SKP2, RAC1, MARCKS, VTCN1, TSG101, LEPR, FZD7, CACNA1S, CSF3, TNFRSF11A, SYMPK, DCPS, ARHGEF1, RPL35, TRPA1, COL1A1, PSMD8, FLNC, KEAP1, SMURF2, RPL34, EIF3G, SEMA4C, NCAM2, MAD1L1, SPRY1, CADM1, F11R, TXNDC5, PPP2R1A, TWIST2, GALNS, NLRX1, ARHGEF12, CTNNBIP1, ALDOA, DDB2, SLC27A1, UBA1, FGD3, SPHK1, NTN4, ITGB8, F2R, POLR2D, SLC1A3, PFKFB4, BNIP1, MAGI1, CNOT3, CACNA1C, CCNA2, NFKB2, CTSB, MAN1A2, GTF2IRD1, ALDH3A2, RPL38, PTGFR, PRKCQ, MED24, DNAJA1, VEGFC, SEC11C, NOG, CAMK2D, DOCK1, NLGN4Y, NTN1, SAR1B, CDKN1B, EIF2S2, CPEB1, POLR2G, PHAX, VDAC1, NCAM1, PRLR, MGAT4A, ITGA3, MRPS9, SPRY2, PVR, EHD2, SDC4, STAT6, PYM1, DEGS1, PSEN2, MYH14, PRPF4, PSMB1, EIF4A2, APP, COL6A2, PSMB9, SSR4, THRB, CARD11, GJA1, TAB2, PPP2R2C, UBE2G1, PPP3R1, ACSL5, DNAJC1, CAV2, CAMK4, LAPTM4A, FZR1, BDNF, ST3GAL1, UBE2A, ADORA2B, IARS1, PAN3, TNFRSF11B, RPP25, LTBP1, IGF1R, KCNMA1, NOTCH3, MRPS5, POLR2E, PLA2G12A, EPHA4, DCN, CSF1, TBKBP1, PAK2, NEDD4L, DDX3X, ITGA2, SEC24B, IRAK2, SEMA3C, RPL36, EIF3H, FH, SEMA4B, TF, GLUD2, VAMP3, SCD5, U2AF2, ACAP2, CCND1, TFAP4, SLC6A11, CD86, SOCS5, POP4, COL27A1, CDH15, AKT2, PRKX, RPS18, NPBWR1, SRGAP1, LCK, FGD1, PRKCA, ATF4, IL23A, HSPD1, TPP1, PREX1, EXOSC9, HNRNPA3, UBA6, TNFRSF21, ACAT1, ST6GALNAC1, PDIA6, HDAC1, MAGED1, ADCY6, ALG12, POP1, EHD1, HSP90B1, ADRA1D, GRK5, COL3A1, MKNK2, PTPRJ, ARPC5, SRSF1, STAT1, CPT1B, MRPL4, RCAN2, RAB31, PIP4K2C, UBQLN1, CD8A, GXYLT2, MGRN1, PDGFD, TWIST1, NUP160, PIGB, COL4A6, VARS2, SPHK2, TRPC1, PIP4K2B, BET1L, PAK6, CTSF, PLPP3, CLDN9, TNF, LPAR2, EDAR, SORT1, EXOSC7, CTTN, C1GALT1, GNAI2, POLR1H, BAG1, PLCE1, POLR1B, USP8, GSN, COL6A3, PDE5A, PSMD1, UBE2Q2, PLA2G6, PGAM5, FUT3, ACHE, ARHGAP35, ELAC2, HPSE, ABAT, CUL4B, KIDINS220, C2orf15, RHOD, IL1A, PIK3R3, GABRG2, HLA-DQB1, NGEF, DIS3, CRB3, PGK1, RPN1, ITGA4, EIF4EBP1, PLA2G15, WASF2, UBQLN2, COL6A1, PTGS2, CCNA1, SERPINE1, ATP1B1, SCNN1G, NGF, ENO2, CYP4X1, DNAJC5, RNF125, GNAL, ATP6V0A4, RXRB, RBM8A, ETV6, UBQLNL, COL5A2, EIF4E, GABRA3, CREB1, GEMIN4, PTGER4, PABPC4L, NXT2, PSMC4, GALNT2, EPHA1, RPS15A, PLA2G2A, GAA, EXOSC1, MED14, NAPA, SPRED1, TUBA1A, PITX2, STX3, RPL13, BMPR2, PPARG, SHANK2, SEMA4G, MTFMT, CCL22, COL5A3, SLC16A2, EIF2AK2, SLC38A1, FPR1, SLC38A5, VCL, AQR, GEMIN6, TNFAIP3, RUVBL1, PIGM, MYL9, DNAJC3, ARPC1A, NOTCH1, SLC27A2, LMO7, EPB41L3, SLC8A1, TNNC2, SRSF9, SEMA3D, IRF1, TNFRSF19, MGAT5, CDC20, GALNT1, SOCS1, ACP5, ST3GAL4, ATP6V0D2, RPS27L, PLA2G4B, ADCY7, LIFR, MRPL28, FOSL1, GCNT4, PPIL1, EIF4G2, UNC13A, TRIM37, ERO1B, RPS8, PIGL, ACOX2, PARD6A, LHB, RAB3B, NFKBIB, PIK3CB, ATF2, ATP6AP1, GNA15, SLC36A1, GUCY1A1, GHR, GRIN3A, PIK3CA, NTRK2, IL1RAP, CSF2, COL2A1, P2RY6, TRAM1, TUSC3, UBA7, ALG3, CARD8, PTPRB, RPLP0, ICAM3, ASAP3, B4GALT4, EPHA2, ITGB4, SHC3, IL12A, SCNN1A, NEO1, RASGRF1, CDC25C, NGFR, CA2, STX4, TUBB2B, GABRA2, ITGB7, NEGR1, PDK1, PABPC3, CTSS, BEX3, RPL22L1, TNFSF11, CDC34
Column: 41598_2017_19010_MOESM15_ESM.xlsx-LN1_vs_LN2-Unnamed_232
Caption: and interactions with the extracellular matrix (ECM) than ZsG cells (Supplementary Tables 7A and **7B**)  Supplementary table 7B

Genes (1420): NPL, COX6B1, BCAT2, ADRA1D, LPIN3, PIGV, COX10, YWHAB, FASN, ITGA11, ECH1, CTSA, CD68, SLC4A2, GCNT1, PLTP, RICTOR, ATP5MF, MAP2K2, STRADB, PDE4A, RPE65, MAOA, ATP5PD, CHST12, ACER3, AKT2, B4GALT4, XYLT1, NSDHL, KCNMB4, PPA1, ENPP1, SCARB2, F2R, JAK2, ITGA2B, IDH3B, CA8, AP4B1, FGF2, RPL11, GNE, ALDH7A1, AP1G1, NDUFS8, GAB2, TUSC3, FOXO3, MAP2K7, NPC1, IL6R, CYP7B1, RPL29, MRPS11, MMP2, ELOVL7, PSMD13, ACSS3, TLR4, PDSS2, USE1, SFN, TECR, ADRA2C, COX8A, KYNU, HS3ST1, RALB, COL2A1, AK2, GALNT13, ATP2A2, PPP3CB, TNFRSF1A, PLA2G6, PRKAG2, SARDH, AKR1B1, AP1M2, SPHK1, CREB3L1, RSL24D1, PSMB1, CREB1, CTSB, SLC36A1, MTFMT, HSD17B8, CTSF, CLTA, MGAT5, GSTA4, GCNT4, RPLP0, TBC1D1, PRKAR2B, NDUFS3, HMGCS1, HDDC3, H6PD, EDN1, RPS12, CKM, POLR2D, RPL36, ARRB2, COL4A4, OGDHL, BID, APAF1, DUSP10, GOT2, MLST8, AASS, SLC1A5, PSMD8, MRI1, GSTM4, RXRB, HSD17B1, ST3GAL4, GTF2H2C, PKN3, DPM3, MGAT1, TF, HSD11B2, GLUL, LPCAT2, COL9A2, CHST14, STAT5A, ESR1, RPS27L, PIP4K2C, KIT, HAGHL, TAF10, DEGS1, OGT, BRAF, PLCB4, GUCY1A1, PPP1R12A, ENTPD2, FAR1, ABL2, POLR2F, NDUFC1, AOC2, NNMT, PIGL, MRPL21, NDUFV1, STX2, TAF8, ST6GALNAC5, SUV39H1, RCAN2, MRPL10, HTR2C, SLC1A1, UQCRB, ACHE, ADCY9, IDUA, UQCR11, ACP3, MOGS, SULT2B1, SHC3, RPS15A, GATB, CSAD, NDUFB4, MRPL34, B3GALT1, PFKM, ATP5MC1, RIMKLA, RAPGEF5, STX1B, ATIC, ST3GAL1, NMNAT2, TLR2, NME1, SHISA5, PIK3R3, IMPDH1, ST3GAL3, FAH, GGCT, PIK3C2A, TAF5, GRHPR, RPL37A, IDS, IL1B, ADCY7, ITGA7, CLTB, ST6GAL1, ACACB, HMGCR, PDGFD, FLNB, GMPR, HDAC1, CCNB1, ITGB1, ST6GALNAC6, CHKA, CYP27B1, GUCY1A2, PTGS1, IL1R1, HOGA1, ATP6V1B1, FZD1, ECI1, SCP2, MRPL22, THEM4, TAF15, PNPO, POLD1, RPE, SETD1B, LAPTM5, ACSM3, COL12A1, BPGM, COL1A2, CAD, PNPLA6, AASDHPPT, IFNGR2, DCXR, EBP, GTF2IRD1, SNAP25, HMBS, POLD4, IMPA1, YWHAH, CAMK4, CASP8, CERS4, GPAT4, SGPP2, GALK1, CCNH, G6PD, ACTB, MKNK2, PGAP1, PCYT2, DHCR24, COX5B, NDUFAB1, ALDH1A3, MRAS, NDUFB9, INPP5J, FZD2, LPAR1, STAT5B, TIAM1, WNT5B, ALDH5A1, MRPS21, ECSIT, PRDX6, DHDDS, POMP, PTGES2, FGFR1, GNA15, B3GNT5, PTGER3, ESD, CTNS, WNT5A, C2orf15, SMPD1, SLC27A4, PPA2, PEX7, RPL18A, ENO2, STK4, NCOA1, MAT2B, ADPRM, NDUFA13, POLR2G, MGAT4A, RETSAT, MRPS7, GSTO2, LPAR2, PPP2CB, MC1R, CACNB4, CYB5R3, RASAL2, SLC3A2, WNT16, GALNS, NT5C2, BAX, CPT1C, NAGPA, NTRK2, ELOVL6, COX5A, LAMB3, PSAPL1, ACLY, ORAI2, RAB27B, HSD17B4, YKT6, SMPD2, ADSL, NT5E, MOCS1, POLR1H, CLCA2, UPP1, SREBF1, AKR1A1, PDXP, PXMP4, HPRT1, LIPT1, NDUFS6, VAMP3, ALDH1L2, PIGB, GXYLT1, ADRA1B, NUDT2, APIP, AP3M1, MGLL, RPS10, NEU3, ULK2, MRPL24, KCNJ2, PRKAR1A, NDUFA7, LEPR, APRT, SCD, MAP3K11, ANPEP, CST3, TNNC2, MAP4K4, COL27A1, PPP1R3C, C1GALT1C1, CAT, GCLM, LTA4H, DERA, ATP1B3, ALAS1, PSMB6, GAA, SAT1, RPL13A, SMOX, CD82, HS6ST1, GFPT2, MAP4K2, MRPS10, STX4, GAPDHS, ACAT1, TRMU, CSGALNACT1, AP1S2, MECR, ME2, CDC37, PRKCD, SCD5, TBK1, VDAC3, DGKI, PANK3, FADS2, GALNT4, PRKAG1, CHST11, GALNT1, RELB, RPS25, BDH1, INPPL1, ACSL5, PPT2, RPL8, PPCDC, RASGRF1, CLTC, CYP11A1, PLD2, BNIP1, CERS5, CMPK1, UGP2, CBLC, CCNB2, DUOX2, COL18A1, STS, GALNT14, CA12, EEF2, CYP1A1, BET1L, NDUFB5, PAK2, AMACR, CA13, ALDH18A1, RPS4Y1, MTM1, DECR2, PIP4K2A, PTK2, TAOK2, IL7, AQP1, COX6B2, RRM1, PLA2G7, MRPL2, TAF1L, CDKN1B, CCND2, RPL30, PTAFR, GCLC, MVK, NDUFA1, MCAT, HMOX1, POGLUT1, DUSP9, KCNJ11, FOXO1, PLD3, CYB5R1, FCSK, DDIT4, RPS27A, PTGFR, PKN1, ISYNA1, STEAP3, PEX26, TIMP1, AKR1C1, TPK1, PPP2R3A, LDHC, GMDS, PIP4K2B, TAOK1, SGPL1, MAN1A2, RPS6KA1, ALOX15B, ATP5F1D, SOD1, PPOX, RELA, PSAT1, SLC5A6, TCIRG1, RRAGD, WNT9A, ATP5F1A, CHSY3, ITGB7, LYPLA1, NUDT7, GCNT3, GLUD1, VASP, RPS6KB1, NRAS, NAGA, GGT1, RAB3D, GALM, HS3ST3B1, PSAP, LAMC2, RPS15, LPAR6, GPX8, CCND3, CSF1, CFTR, MAN1A1, RFK, TP53, FLOT2, NT5M, SLC16A2, PRLR, PAK6, RPS24, B3GNT7, ATP6V0D2, CDK6, TGFB1, RPN2, THRA, RAPGEF2, COL9A3, GTF2H2, STK3, AMD1, NAT1, RAP1B, MME, COX7B2, MAN2A1, ABCB1, TGFB2, ATP6V1E2, RHOA, COL3A1, COL6A3, TNC, CLTCL1, MRPS5, NOTCH1, PRKX, ITGB8, PLCE1, RPL17, PLA2G4A, NDUFA10, STX3, COQ5, NDUFV3, ATP2B1, MED13L, ST6GALNAC4, PSMD1, KCNE3, TPP1, HBEGF, GSTM3, CDA, FGFR3, PLOD3, LAMP2, TBXA2R, IL4I1, RAP1A, CBL, SMPD3, DDB2, SERPINB5, MPV17, MRPL28, ULK3, GFPT1, CMBL, COL21A1, DBI, SRD5A3, EPRS1, COL5A1, KMT5B, PFKFB3, LAMP3, CLN5, MTHFD2L, PNPLA4, MIF, DPYD, MRPL36, ASPNAT, POLR2E, GATM, FLAD1, EPHX2, CSF1R, ECHDC1, TXNDC12, TCF7L1, CCNE1, NDUFS7, RPL37, RPL22L1, BDNF, GAMT, AP1B1, FUT3, RPS3, SGMS2, CACNA2D4, CTSS, MRPL11, SNAP29, CCNG1, RPS9, TYMS, MAP2K1, PAOX, PRKCA, GXYLT2, SLC12A7, WNT6, GNA12, SERPINE1, DUSP3, PIGM, IKBKG, GALNT2, AK3, ALDOA, SGSH, NUDT5, GGH, RPS6KA3, JAK3, GYS1, PEMT, AMPD3, LYPLA2, STX8, MBOAT7, MMAB, KSR1, AMDHD1, IGFBP3, FYN, COL6A1, GNB5, PDGFA, BCAT1, PPP2R2C, POFUT2, PPP1R3B, PLA2G15, ATP5MC3, SLC27A5, COL11A1, SUCLA2, PRPS2, PLOD2, CTPS2, LYN, ATP6V1E1, RAC3, COX4I1, PDGFC, JAK1, RPL31, PCCA, TRAK2, PLA2G4E, ILK, POLR3D, TRIP10, EREG, EHHADH, GNAL, PGK1, SHMT2, SESN2, KCNE2, INPP1, TYRP1, CDS2, GALNT7, PPM1D, GGA3, TSC2, POLR1C, ST3GAL6, ATP1A1, PDGFRB, PPM1B, SRM, SESN1, CTNNB1, MAPK11, AGPAT4, B4GALT7, NGF, LIPE, MRPS2, RRAGB, RAC2, MAPK10, SCLY, LPCAT1, PLA2G12A, RAC1, NFS1, LAMA1, TAF9, MCL1, IGF1R, ACP5, PGM1, PPP2CA, DUSP2, KYAT1, NAPRT, POLR2H, ATP6V0E2, CREB5, AKT1S1, LCAT, SLC19A1, BEST2, POLR2L, NGFR, RPS13, UQCRQ, NDUFS4, EIF4E, PIK3CB, AOX1, OXSM, PON3, DCTPP1, OSMR, PDGFB, NPR2, GALNT6, ATM, GSS, ATP5F1C, ARSA, LEF1, NNT, SYNJ2, ABCG2, OLR1, POLR1E, STT3A, CYC1, NDUFA8, B3GLCT, GNPTAB, RRAS, CA5B, PMAIP1, BTD, SYNJ1, TBPL1, RPS23, PECR, EGLN2, RPS18, LPIN1, GNAS, PDE4B, GGCX, AGPAT3, B3GNT4, ALDH1A1, OXCT1, FZD6, ST6GALNAC1, COL5A3, PEX16, GPD2, ABCA1, KCNN3, PSMD11, DDO, NAGS, HIBCH, LAPTM4B, GTSE1, MRPL19, AP1S3, GTF2F2, FZD8, UGT1A6, RPL7, SORD, MAPKAPK3, PDE3B, RPL35A, DCK, KYAT3, B4GALNT1, PRKACB, MAP3K2, RPL14, CANT1, PAFAH1B1, RGL1, HMGCL, ACADS, UGCG, UQCR10, PLCB1, AKT3, TAF13, ALOX12, PLOD1, ADPGK, HSD3B7, COASY, CACNA2D3, HEXA, GPLD1, PKN2, RPL27, TCF7L2, PERP, CHST2, B3GALT6, SIN3A, NDUFV2, SLC27A2, MAN2B2, CREB3L2, PDE7B, AFMID, NDUFA6, INSR, NUDT12, DGKG, MAPK8IP2, CCND1, GBE1, GPD1L, RGS2, RPS6, IL1R2, DMBT1, LPAR4, PEX6, PLAAT3, SUMF1, GNAI2, GUSB, THRB, ATP5PB, RASA2, SLC25A17, VAV2, CSF2, ITGA3, CPT1B, NLK, MRPS18C, GCDH, VEGFA, PLA2G4B, SLC27A1, CTSC, RPL4, AP1S1, ATP6V0A4, GLCE, PGM3, POLR3E, MRPL18, NDUFB7, FADS1, TXNRD3, PYCR1, TRAF6, GALNT12, NME1-NME2, RPN1, ALDH3B2, RAB3A, CACNG7, ADH5, STT3B, ST3GAL2, TALDO1, IMPA2, CDC42, MVD, RDH10, LAMA3, MUC7, PEX5, MITF, STK11, RENBP, CKMT1A, HSP90B1, ABAT, SORT1, PFKFB4, PNPLA3, MYLK, GOT1, NOTCH3, TIGAR, COL6A2, HYAL4, GM2A, CUL2, WNT10B, CMAS, MGAT4B, LPCAT3, TBP, ACACA, UST, SETDB2, SLC4A5, ABCD1, FZD5, CSF3, FZD4, ITGA10, NME3, CYP2J2, ULK1, DUSP4, LAPTM4A, ATP6AP1, POLR1B, NT5C, MYC, POLG2, LAMA4, GPT2, COL4A6, SDR16C5, HSPB1, TAF9B, ATP2B4, MAP2K5, MRPL35, PDHA1, RPL22, NDUFS2, NF1, SLC24A1, DPM2, ARAF, RPL12, STIM1, CHPF2, MEF2A, PHPT1, AKR1D1, GADD45B, GGT5, NCEH1, ETS1, NUDT16, YWHAE, METTL2B, SLC2A4, KCNJ15, MRPL14, TAF6, NRG1, CACNA2D1, SDSL, CACNG8, LAMTOR3, NME2, MBOAT1, RPL10A, LAMC1, MAPK8IP3, ADA, ITPA, GTF2H4, TFRC, CAMKK1, KCNMA1, RPS6KA2, DUSP8, ELK1, COL13A1, LPCAT4, UAP1, AK5, UQCRC1, TAF11, LPAR3, IPPK, ROCK2, NDUFA2, MDH2, ITGA1, RPL34, ETNK2, SDHB, NDUFA11, PLPP2, RPL32, ATF4, DOT1L, CAMKK2, RFNG, PDSS1, ALG12, PRKCE, HDAC3, NAGK, GSTP1, ATP5F1B, COL1A1, CDK7, CACNA1C, MCCC1, NDUFB10, FZD9, GNG4, GALE, MPV17L2, PTGES, ADORA2B, LAMP1, GCNT2, IFNAR1, GFUS, FN1, ALG11, HYAL1, TAF4B, OCRL, SPHK2, ATP5PO, RPSA2, FAU, UPRT, HSPA5, RPS14, RAB5B, AACS, COX7C, CAB39L, COL15A1, ACAT2, CYP39A1, ALDH1B1, RPL5, CTU2, PTGS2, RPL3, ACOX2, PLCD3, SOAT1, TP73, SOCS1, PRKAA2, PLCG1, ALG3, EXT2, CANX, PPARG, FZD7, FECH, MGST2, CHSY1, GGT6, P4HA1, ETS2, VDAC1, PHLPP2, TAB2, MAPK14, ACO1, ITGB4, RAB5A, ASNS, ENPP2, PGS1, LIAS, IL1A, MED24, COL17A1, PIK3CD, EGLN1, CDS1, BPNT2, FDPS, TKT, CMPK2, DBT, PAK4, POLR3G, HAAO, HGSNAT, SNAP23, PLPP3, ITPR2, ITGA2, CTSW, ALOX5, PLCG2, PEX11B, CACNG4, MRPS6, SLC52A3, GNG10, MEF2C, PDIA4, MRPL32, MED12, MAPK7, AK4, APOA4, MYL9, AHCY, GHR, MARS2, MAPT, ATP6V0B, PSPH, MED14, SLC16A10, FKBP5, NTPCR, DPP4, EOGT, TAF1, ATP1B1, WNT7B, PTPRR, TXNRD1, B4GALT1, NIT2, CHEK2, SAT2, PLA2G4C, PEX11G, CH25H, MAP2K6, PIP5K1A, KITLG, RPS2, TRPV6, RPS21, MRPS9, RASAL1, CACNA1S, NFKB2, CPT2, TRPM4, RPL38, HADH, IL7R, MGAT5B, MET, FLNC, ALDH3A2, NFATC2, KAT2B, LAP3, FH, PPP2R5D, ENTPD4, GBA1, PI4KA, GLA, RPS6KB2, PPP1R3F, B3GALNT1, PIGT, HYI, MTHFR, RRAGC, ERCC2, UCK2, MYB, WNT3A, NTF3, PPARA, COQ3, DHODH, RASSF5, STX10, UQCRC2, MRPL16, FGF5, TRAF2, DOLK, ARSG, CEL, MAP3K12, ANGPT4, FZD10, ANGPTL4, TRIT1, INPP4B, PAPSS1, ACOT7, CCNA1, MCEE, PSMC4, DUSP1, RAPGEF1, DHDH, PHYH, PAPSS2, PSMB9, RGL2, PLCD1, LAMA2, TH, CYP2S1, QRSL1, GNPDA1, WNT2B, ATP5F1E, ATP6V1H, FTH1, RPL13, COX6C, DNASE2, ALPP, GNB4, MMACHC, TNXB, MED16, PLCB3, MRPS18A, MRPL13, GCAT, SLC5A1, PLPP1, PAK3, SUCLG1, SLC19A2, ENTPD3, B4GALT2, HYAL3, SLC27A6, PDK1, TCF7, MAPKAPK2, KL, SHMT1, GART, SLC8A1, RPL35, CA9, MCOLN1, UQCRH, GALNT5, TP53I3, FGF13, AKR1C3, FGFR2, CAMK2D, PRKAR1B, SORBS1, PFAS, BTC, PRKAA1, RPL9, COL5A2, LIPG, CCNA2, CACNB3, GNG11, PIK3CA, DVL2, CD38, DNMT3A, HPSE, TNF, AP3S2, UGDH, WNT3, THBS3, CAMK2B, UBA52, PIGF, CACNA1B, THBS2, MRPL3, ODC1, TGFBR2, EIF4B, CTH, ELOB, GRIN2D, MOCS2, HS3ST3A1, ALDH9A1, LDHB, PRUNE1, PPT1, PPP3R1, CYP2U1, MPST, NSD2, MECOM, FLNA, TRPC1, IL6, HEXB, ECI2, GAD1, IMPDH2, ITGAV, MCCC2, RHOQ, MTHFD2, C1GALT1, GNS, CYB5R2, IFNAR2, MTHFD1L, NCOA2, DGAT2, FKBP4, RPS8, HRH1, ASS1, HACD1, LPIN2, RIMS2, ATP5ME, SQLE, GUCY2C, FTL, ITGA4, HYAL2, PNPLA2, MRPL4, SESN3, GNAO1, CERS6, CHRM3, CA2, ACSBG2, PRKAB2, COL4A1, TAF7, SPP1, ADCY6, RPL19, STAT1, EPHA2, NDUFS5, OXTR, HMOX2, BLVRB, DHRS9, RPL15, CD63, PPP2R5B, IL2RG, MRPL15, MRPL12, RPL23, NME7, PDE2A, RASA3, ACAA2, MINPP1, MAPK3, ACSL1, VEGFC, SELENOI, CRKL, MAPK8IP1, PIK3AP1, ATF2, PLA2G2A, PGLS, GANAB, TPCN2, B4GALT5, PCCB, GLUD2, HSD11B1, ATP6V0C, FGFR4, ACSS2, RDH16, ACSL4, ADRB2, RYR1, BCL2L11, ACADSB, PDE5A, B3GAT3, ENTPD1, RPL6, KHK, CCNE2, KCNK5, MAOB, PNLIPRP3, EIF4EBP1, PPP2R1A, ZMAT3, MRPS15, DHRS3, MYLK4, DPAGT1, ELOVL5, GYS2
Column: 41598_2017_19010_MOESM15_ESM.xlsx-LN1_vs_LN2-Unnamed_234
Caption: and interactions with the extracellular matrix (ECM) than ZsG cells (Supplementary Tables 7A and **7B**)  Supplementary table 7B

Genes (895): PRKAG1, COL4A6, TICAM1, ERBIN, ATP2A2, TNFRSF8, LATS2, ARPC5, RPS25, LAMA3, POP1, PLCD3, TNFRSF14, PREX1, CDH15, AGRN, HSPA5, POP7, MARCO, PYCARD, ESR1, MRC2, EPN3, NFKB2, RPS9, TCIRG1, RHOBTB1, EDAR, CD9, RPL32, MRPL21, GNAI2, IL12RB2, WASF2, GNB4, MARCKS, UBE2Z, ASAP2, ACSBG2, GNAS, STAM, PLA2G4C, TSG101, NRCAM, TANK, NOD1, PARD6A, TNF, CFL1, PARD6B, ARPC1A, PLAT, TNFRSF21, STING1, RAN, MSN, PPP2R1A, POLR2F, OCRL, IL2RG, LAMP2, RPL13, MRPL28, FZD6, PDGFA, HERC4, FZD9, CXCR1, COL3A1, ACVR1, WNT2B, BRAF, PLAUR, RIPK1, RPL11, PGAM5, TUBB2B, NECTIN2, CASP7, LYN, GHR, SEC62, CLTB, AKT3, PDGFRB, IFNAR2, CCR7, UTP14A, LAMC2, GUCY1A2, UBA52, NCAM2, SEC11C, MED16, RPL4, NFYB, UBE2W, HLA-DPB1, PLPP1, CPT1B, TFPI, TNFRSF1A, MOB1B, CD44, ADCY7, CARD6, CASP6, GAB2, NFKBIB, PRKX, CADM3, RPS21, TLN2, TFRC, SKP1, F8, ACSL4, TNXB, FOSL1, CPT1C, CDC20, RHOA, CDC34, TLR2, MRPS9, RPL18A, CREB3L1, COL1A2, KIT, YWHAB, LEF1, MOB1A, RPL30, SDC4, MRPS6, STK3, CDS1, HERC3, ITGB1, NOP56, FZD2, C2orf15, NLGN4Y, CHMP2A, ARRB2, WNT5A, CD72, CASP8, OTUD5, VCL, GRK6, ATP6V0D2, MASP1, FZD4, TEC, CCL22, JAK1, MSR1, PRKAG2, WASF1, TRAF2, NRAS, JAM3, STAT5B, YWHAH, RPL34, CCL2, THY1, STAM2, TUBA3C, NLRP3, TAPBP, SYNJ1, RPS10, ATP6V0E2, COL11A1, DGKI, MGRN1, PLCG2, HDAC1, ARFGAP2, PIK3CD, PML, NLGN2, RPL6, RELB, THRA, RXRB, WWP1, JAK3, HDAC3, RPS18, TLR4, BMP2, TRAF6, CAMK4, MRPL14, TUBA1A, ATP6V1B1, VTCN1, SQSTM1, TAF9, RAB11FIP4, MRPS11, MICA, NGF, NGFR, PRKAA2, TNC, RASSF6, RAET1E, NCOA2, ICAM1, DLG1, RPL23, RPSA2, DYNC2H1, RAP1A, COL1A1, PLA2G4B, UTP6, B2M, WNT9A, JAK2, MRPL32, CUL2, HLA-B, RPL5, LAMA1, KITLG, XIAP, RPL35A, CAMKK1, RIOK1, CBL, TCF7L2, VAV2, PXN, RET, RPL22L1, HLA-DPA1, SRP68, COL4A1, ACAP1, APAF1, CLTC, PDCD6IP, GRK5, ATF4, TBK1, FZR1, TBL3, F2R, FHL2, PRKAR2B, CTNNB1, CXCL2, PLPP2, CREB1, UBA6, GNB5, TSC2, PDCD1LG2, IKBKG, OSCAR, PLD2, WNT6, ATP1A1, TCOF1, SHC3, CREB3L2, LHB, ASAP1, CXCL12, PIN1, RPS6KB2, CLEC7A, AP2A2, ASAP3, VAMP3, SPRY4, PTPRM, RPL3, ERCC8, OLR1, POLR3G, RFXANK, LAMA4, ATP6V1H, RABEP1, ATG5, EHD1, AKT2, PAK6, PRKCA, PRLR, REXO1, RPL19, ARHGAP35, RPL10A, IFNAR1, ISG15, TUBB3, CLCF1, COLEC11, LAMB3, RAB11FIP2, ITGB7, TNFRSF11B, EHD4, VEGFA, POP4, SERPINE1, CASP1, SYNJ2, PTK2, SELL, PIAS4, TNFSF11, ELOB, P2RY1, TNFRSF12A, RPL14, INPP5J, GUCY1A1, APC2, WDR3, ATG7, MRPL18, ACTB, ITGA3, CDC26, CCN2, PDGFC, CANX, VPS36, DHX58, IGF1R, DGKG, EHD2, PPP3CB, ARHGEF1, RAB5B, IL6ST, RPLP0, NOP10, MITF, BCL3, SIN3A, RPL27, STX12, ITPR2, PLAU, ANPEP, BMPR2, RSL24D1, MRPL35, MRPL12, UBA2, CSF1R, RIOK2, TNFSF9, ARPC1B, CDC16, SOX2, MAVS, UBA1, NCAM1, ANAPC11, GRK3, UBE2A, INHBE, INHBB, INPP1, TCF7L1, RPP25, STIM1, TOLLIP, ATG4A, IL18R1, MRPL3, COL2A1, VPS37C, OCLN, IL7R, TGFB2, MLKL, MRPL11, NECTIN3, DLG2, MED13L, CTSS, PLPP3, SAE1, IL1B, PPARA, IRAK3, F3, SPRY1, HSP90B1, MID1, ITGB8, CHMP3, UBE2Q2, CD38, NCOA1, CARD11, IL24, PPP3R1, EPS15, THRB, TRIM37, FZD10, LIMK2, PLCB3, CLDN23, ATP6V0A4, ICAM2, SOCS1, RPS8, SMAD1, CARD8, ACSL5, XPO1, IFITM1, POLR3D, MED14, MRPL2, LAMA2, CHMP4B, PRKAB2, SPN, FN1, ITGAV, PLCG1, MRPS10, TIAM1, CORO1A, RPS15, MDN1, PLA2R1, PSD4, NLRX1, UTP14C, RAB5A, COL6A3, SDC2, CUL4B, MAG, IL23A, NEDD4, TLR3, CYBA, PLEKHO2, CRKL, YWHAE, MRPL19, STAT1, TCF7, CLTCL1, CXCL10, IL13RA1, SMAP2, IL6R, MME, UTP15, RPL15, SLC2A4, CXCL1, TEAD4, WDR36, INHBA, COL5A1, ID2, ATP6V1E1, FZD1, CAMKK2, CBLC, MYLK4, IL17RA, LAMP1, FZD5, LAMC1, MRPL10, MAP2K2, F12, UTP4, MAPK3, POLR2H, RPS27L, ITGB4, TRADD, PPP2CA, ATG4D, RPL22, NKD1, RAB22A, BMPR1B, LDLRAP1, MYC, SFTPD, INPPL1, RPL37A, HLA-A, RAB11FIP1, IL6, MAP2K6, MRPL36, MYD88, SELPLG, RPS14, NXT2, HLA-C, IL11, FZD8, CCND1, IL1RAP, PIP4K2B, GNL3L, LIFR, POP5, CDC23, IMP4, RPP25L, CNTNAP1, ATG4B, AP2A1, GSN, ROCK2, POLR2E, THBD, IQSEC1, AMOT, RAP1B, CCL27, NLRP1, IL20RA, SH3GL1, USP8, MARCKSL1, IL1R2, VASP, RPL17, CD86, RAC1, POLR1C, PAK3, FGFR4, CCL26, WNT16, IMMP2L, ADRB2, GNG11, WNT5B, TUBB, VEGFC, ATP6AP1, IL1R1, ATG4C, RPL36, CALR, RELA, TEAD1, SPRY2, ICAM3, MYL9, ITGA10, JUNB, MRPS15, TRIP12, ATP6V1E2, PLCE1, PLA2G4E, MRPL16, BCL10, NFATC2, NOTCH3, TP53, PRKCQ, CAV2, CYLD, NF2, CTSB, NTNG2, GAR1, SDC3, OSMR, RPS15A, FOLR1, DDX3X, SMURF1, PIK3C2A, MRPS2, GADD45B, SNU13, IL15RA, TNFRSF11A, TAB3, DLG4, VCAN, IMPA2, MAGI2, ACSL1, ENDOG, DFFB, STAT5A, KLHL9, CXCL9, HLA-DQB1, PRKAR1B, ADCY9, TH, SNAP23, IQSEC2, PLA2G4A, IL20RB, PLCD1, CD22, TAB2, NOD2, AGAP2, MED24, RPS2, RPS24, NHP2, PIK3CB, INPP4B, RPL13A, PPARG, SPRED3, CDC42, MRPS7, EHD3, ATP1B1, RPS3, CNTN1, WNT10B, PI4KA, DNAJC6, SEC61G, RPL37, BMP8B, CD274, COL4A4, MRPS18C, CDH2, ITGA4, CDC27, PRKAA1, RPS4Y1, CADM1, FZD7, EDN1, RPL12, PVR, NCF2, STAT2, TNFAIP3, ATP1B3, ULK1, CLDN15, SLC16A2, THBS2, RPS6, PAK4, CAPN2, KLHL13, TXK, FGFR3, PROC, SLC16A10, CDH4, ATM, COL5A2, IRAK4, PRKAR1A, SPRED1, STAT6, ITGA1, TBKBP1, ITGA2B, ITGB2, PIP5K1A, F5, VPS25, THBS3, GLG1, MRPL4, SH3KBP1, HSPA4, RPS12, RAC3, NFKBIE, ACP5, RPL7, COL27A1, DVL2, BIRC3, ACAP3, STK11, MRPL22, MRPL13, CD81, CD47, PPP2CB, LIMK1, MICB, MRPS21, GLI2, ULK3, NOTCH1, TYK2, RPP40, MRPL34, LCK, AXIN2, SKP2, CCND3, CARD9, RPL35, WASF3, SPP1, EPN1, RPL38, FBXW11, C1R, CCND2, TREX1, ATF2, TNFRSF9, TEAD2, PPP2R2C, MET, SMAD7, DYNC1I1, SPHK2, PRKCE, RAB11FIP5, IL1A, PLCB1, MTM1, GNG4, ARAF, BPNT2, CXCL3, TGFB1, PLA2G6, HMMR, UBA7, ACTN4, POLR3E, COL6A1, WNT3A, PIK3AP1, MRPS5, MAPK14, CREB5, CAV1, UBE2G1, CHMP4C, IRF1, DNM1, IL13RA2, BIRC2, PIP4K2C, CD40, MMP2, MYLK, CISH, SIPA1, HLA-DOB, ATP6V0B, DET1, F11R, SNAI2, PIK3CA, IMP3, RPL9, WNT7B, CDS2, FGFR2, PPP1R12A, IRAK2, GNG10, PTGS2, ULK2, ITCH, TP73, WTIP, ITGA2, KAT2B, TP53BP2, RAB31, TNFRSF10A, CXCL11, ACAP2, CSF1, ADCY6, UBE2D2, MRPL15, RNF125, CSF2, DAB2, DAPP1, IRAK1, MRPS18A, MAP2K7, RAET1G, POLR2L, BID, IL7, NOB1, CSF3, SOCS7, CXCL8, COL6A2, NECTIN1, RPS27A, L1CAM, CUL7, PRKCD, ITGA7, TNFRSF19, C1S, AMPH, MAPK10, ARHGEF12, SRP19, ANAPC2, IFNGR2, CLDN9, ATG12, IMPA1, PDIA3, MED12, RPL29, SPHK1, BAX, TBXA2R, PAK2, LEPR, ATP6V0C, FOXO3, PLCB4, WNT3, RPS13, SMURF2, PTGS1, CLTA, C5, ACACB, RPL31, KEAP1, NRXN2, PRKACB, TGFBR2, RPS23, CD8A, IPPK, RPS6KB1, IRF3, IKBKE, RPL8, SMAD6, GNL3, FOXO1, AP2S1, NEGR1, ARPC3, CHMP7, UBE2G2, IL18, NEO1, TREM2, RASSF5, NEDD4L, TRAF1, IRF7, FYN, FAU, PDGFB, DDB2, MAPK11, RCAN2, MAP2K1, PIP4K2A, MRPL24, ITGA11, PIK3R3, CD59, ULBP2, SOCS5, RAC2, IL12A, COL5A3
Column: 41598_2017_19010_MOESM15_ESM.xlsx-LN1_vs_LN2-Unnamed_236
Caption: and interactions with the extracellular matrix (ECM) than ZsG cells (Supplementary Tables 7A and **7B**)  Supplementary table 7B

Paper: PMC5792437 (part 39 of 66)
